Paper: PMC317363
Source: Rummagene, which extracts columns of genes from supplementary tables. Genes are given as human symbols even where the study used another organism, and not in the table's order.

Column: 1477-5956-1-7.nxml--Gene_name
Caption: gel matching and database search to identify the proteins. We found an average of **1**  Proteins identified in the human cerebral microdialysate. The upper part contains proteins also found in CSF, the lower part lists additional proteins found in the microdialysate which have not been described in CNS. The first column gives the consecutive number of the identified protein, the second column the number of spots in the two-dimensional gels belonging to the individual proteins. The third and fourth column displays the protein annotation as in the SwissProt database at . The amino acid composition or structural information about the proteins can be retrieved via the accession number in the fifth column. This database also contains the CSF protein map. The sixth and seventh column shows pI and molecular weight. Strictly speaking, the immunoglobulin fractions do not represent a single protein, but a protein family, therefore pI and molecular weight cannot be givenSERPINA3SERPINA1A1BGAPOA1AMBPAPOEC3FGGHP--RBP4PLGALBTFTTRGCB2MCKBDRP2GAPDHSP73HBBMDHATUBA1TUBB5
Genes (24): A1BG, ALB, AMBP, APOA1, APOE, B2M, C3, CKB, DRP2, FGG, GAPDH, GC, HBB, HP, HSPA8, MDH1, PLG, RBP4, SERPINA1, SERPINA3, TF, TTR, TUBA4A, TUBB
